Paper: PMC11821949
Source: Rummagene, which extracts columns of genes from supplementary tables. Genes are given as human symbols even where the study used another organism, and not in the table's order.

Column: fvets-12-1494892.nxml-Table_2-Genes
Genes (5): SOD1, CAT, IL2, IL4, IL6
